Paper: PMC2631102
Source: Rummagene, which extracts columns of genes from supplementary tables. Genes are given as human symbols even where the study used another organism, and not in the table's order.

Column: v1.xml-Table_1-Gene_symbol
Genes (17): ADAR, ADARB1, AGO3, AGO4, DICER1, FMR1, GEMIN4, GEMIN5, GEMIN6, GEMIN7, MOV10, RANGAP1, TNRC6B, XPO1, XPO4, XPO5, YBX1

Column: v1.xml-Table_2-Gene
Genes (19): ADAR, ADARB1, AGO1, AGO3, AGO4, DGCR8, DICER1, GEMIN4, GEMIN5, GEMIN6, GEMIN7, MOV10, PIWIL1, PIWIL2, RANGAP1, TNRC6B, XPO4, XPO5, YBX1
